Source: Rummagene, which extracts columns of genes from supplementary tables. Genes are given as human symbols even where the study used another organism, and not in the table's order.

Genes (284): ANKS1A, TP53BP2, NCK2, ZNF598, PDXDC1, EIF1AX, PTTG1IP, GPRC5C, STIP1, SENP2, SRP14, ATG101, HNRNPA2B1, HNRNPU, PKP4, HRH1, UBA1, KIRREL1, SDCBP, TNS2, APLP2, EPS8L2, LSR, CTTN, GPSM1, PDLIM1, GPRC5A, UMPS, RPS10, PALS1, PTBP1, TJP2, LAMTOR1, CAVIN1, SLC9A1, WDR18, WASL, ELAVL1, TMF1, HSP90AB1, LMNB1, NECTIN2, CAPRIN1, DCTN2, TBCB, RGS10, ELP3, SEC61A1, CSRP2, IQGAP3, EIF2S1, PGK1, HNRNPR, RAE1, DCBLD1, ERRFI1, SYNCRIP, RAB13, KRT84, TNS1, DNAJC2, TIAL1, EPB41L2, RBM4, RNPS1, STAT1, PKM, DCTN4, HSPA8, LRRC47, BCR, PEAK1, DDX17, RPS16, TBCA, IFIT3, XRN1, CSRP1, G6PD, PKP3, PABPC4, OCLN, SLC35B3, RPL23A, RNF114, ANXA2, TUBA1A, PRPF8, SYK, TUBB, HCK, FAF2, BCAR1, GOLGA4, PALLD, GRB10, DENND2B, RPS11, EIF4A3, YES1, RPL15, EPS8, PKP2, EIF3D, HNRNPA1, UPF3B, SNAP23, GOSR2, AHNAK, TRA2B, PHB2, BAIAP2L1, RPS8, RPL23, ARHGAP12, HSP90B1, ABL2, GART, RPL29, ROS1, HNRNPD, RBM14, PTPN6, PARD3, PRKCG, CDV3, MDH1, CTNND1, MET, ALDOA, BIRC2, KLC2, SNW1, DOCK1, TMPO, MAPK12, PEBP1, RPL13A, LRRC59, PARK7, DSG2, EEF1B2, PLCG1, PGRMC1, RICTOR, ANKRD27, TXNRD1, PRAG1, IGBP1, INPPL1, IRS1, CSNK1G3, DBNL, DYRK1A, PTPRA, GAB1, PIN4, HNRNPM, ROCK2, PTK2, SPECC1L, SEC61B, SRP68, PTPRF, PDZD11, GOPC, API5, PAG1, VIM, MAGOHB, KIAA1217, SND1, NSFL1C, CANX, HGS, ADNP, MPZL1, ABCF1, PPP1R18, RPLP0, TRIOBP, VCL, SLC4A7, ANKLE2, SSBP1, SON, EEF1A2, EIF4A2, MYH9, PRKAA1, SACK1B, SDC2, PABPC1, DSP, EPB41, ATP6V1E1, MAPK13, RBM3, ERBIN, RPL36A, SCARF2, PTPN11, ATXN2L, LDHA, ITSN2, TPT1, AFDN, CNOT8, SRSF3, LATS1, NPM1, WNK1, NHLRC2, RAN, APP, IFIT5, HDLBP, DDX3X, LEMD2, QARS1, ACSL3, RPL30, PPP1CA, EPHA5, ASS1, PTK7, EEF1A1, ESYT2, EGFR, TMEM192, MAP1B, PUM1, FRS2, PIK3C2A, WIPF2, ITGB1, CALCOCO2, DLG3, MICAL2, YBX1, EEF2, PRP4K, SLC25A31, ANXA5, CFL1, ACTB, GAB2, TIA1, HSPA4, EHBP1, SNRNP70, PXN, SCAMP3, RPS3A, HSP90AA1, EIF3I, SEPTIN7, TACC3, NCK1, RPL10A, MYO1E, PARD3B, TUBB4B, NXF1, AKAP12, OSBP, DNAJC7, ATP1A1, MAPK10, CNN3, FKBP4, ENO1, LARP1, KRT8, CCDC88A, PIK3R1, SLC35E1, ANXA1, PELO, PLS3, TAGLN2, DNMBP, BAG3, PGAM1
Column: EMMM-15-e17367-s013.xlsx-pTyr_Phosphoproteomics-Unnamed_4
Caption: enrichment on HEK‐293A cells that were stably transduced with ROS1WT, ROS1D2113N and SLC34A2‐ROS1. Dataset **EV2**  Dataset EV2  Click here for additional data file

Genes (197): CAMK2G, MAPK13, RAF1, FER, AURKC, MAPK14, PRKAA2, AURKB, BTK, MAP2K6, PRKACA, TGFBR2, MAPK7, SRC, EPHA2, CDK2, ROCK1, CSNK2A2, AKT1, CAMK2D, MAP4K3, MAP3K12, PRKCG, GRK1, CDK3, CDK1, GRK5, BUB1, PRKAA1, ILK, NEK2, PAK6, PDGFRA, GSK3A, PLK1, CSNK1E, LCK, TYK2, CSNK1A1, RPS6KA3, PKD1, CDK7, KIT, NEK1, CSNK1D, PTK6, PRKACB, DAPK2, AURKA, PIM2, CLK3, MAP3K7, RPS6KA2, LRRK2, CDK5, MAP2K1, PRKG1, MAP2K2, STK3, MAPK11, PAK4, HIPK1, MAPK1, RPS6KA1, MAPKAPK3, PRKCQ, PRKCA, AKT3, DAPK3, CAMK2B, ERBB4, DYRK1A, PAK2, DAPK1, PAK3, GRK2, MYLK, ATM, CDK4, STK4, PRKCZ, CSNK2B, FGR, ACVR2B, MAP2K4, AKT2, MAP2K7, PIM1, OXSR1, MAK, NTRK2, CILK1, PRKDC, CDC7, VRK1, LYN, PRKCB, WNK2, PRKG2, INSR, MOK, RPS6KB2, CLK4, ERBB3, FGFR1, NUAK1, PDPK1, PRKCE, CAMK4, WNK1, PBK, MAPK9, PLK2, STK24, MARK2, PDK4, ARAF, GRK4, EIF2AK2, PRKCH, DMPK, MARK1, MAPK10, CAMK2A, CDC42BPB, CDK14, MAPK15, MAPKAPK5, CLK1, PLK4, NTRK1, CDK16, PKM, EPHB4, EPHA8, NLK, EPHB2, STK11, IKBKB, TTK, SGK3, CSNK2A1, CSNK1G1, PRKCD, PDK3, SRRM1, MAPK3, FLT1, CLK2, MTOR, FYN, TNIK, PDGFRB, RET, TRPM6, ABL1, MET, ERBB2, CDK9, PLK3, HIPK2, MAP3K8, PAK5, RPS6KB1, ROCK2, CDK6, MAPKAPK2, CHUK, PDK1, CDC42BPA, PAK1, EGFR, SGK1, PRKCI, ATR, DYRK2, EPHB1, PRKACG, PRKD1, WEE1, CSNK1G2, TEC, GRK6, NEK11, MAPK12, PDK2, UHMK1, YES1, CHEK1, CAMK1, GSK3B, TRPM7, MAPK6, ALK, MAP2K3, MAPK8, JAK2
Column: EMMM-15-e17367-s013.xlsx-KSEA_D2113N_vs_WT_1-Unnamed_0; EMMM-15-e17367-s013.xlsx-KSEA_D2113N_vs_WT_2-Kinase_Substrate_Links
Caption: enrichment on HEK‐293A cells that were stably transduced with ROS1WT, ROS1D2113N and SLC34A2‐ROS1. Dataset **EV2**  Dataset EV2  Click here for additional data file

Genes (484): PTK2, SLK, CASP7, BCL10, STX1A, CALD1, PIK3C2A, CDK9, ARHGEF6, ERCC6L, DMD, SGTB, RAP1GAP, CAV1, ZBTB4, EEF2K, HSP90AB1, TPR, TNIK, RB1, PRKAR1A, CDK12, CAMK2D, SON, GRK6, LRBA, EXO1, CCNB2, HNRNPK, SMC3, NUP98, ROCK2, EIF4EBP1, NF1, MICALL1, PML, ERRFI1, PEA15, MYL12B, CHAF1B, KRT8, LRRC7, CDC20, CTTNBP2NL, BCLAF1, PRKCE, HNRNPD, SCRIB, NF2, TRPC6, TPX2, ACLY, PRKCI, WNK2, PARD3, EDC3, SORBS1, PRKDC, YBX1, KIF23, XPR1, MARCKS, JUND, FNIP1, CAMKK2, HERC1, PRKAA1, SNRNP70, PXN, RBM3, PSEN1, METTL1, CDKN1A, DAP, CDK2, NUFIP2, ITPR3, TACC3, PURB, PMAIP1, CCNO, HSF1, RPTOR, RIPK2, BAZ1B, TCOF1, DIDO1, ARFGAP3, FOSL2, CEP72, ZFP36, NFATC2IP, CNOT12, PSMA5, PYGO2, ZFP36L1, DTL, MAP1B, DGAT1, LEO1, DDX3X, EGFR, NR3C1, INCENP, PAK2, EIF4ENIF1, LARP1, ARHGEF7, MTOR, PFKFB2, SPTBN1, TRA2B, ARHGAP29, RPL8, CHD4, SMG1, JDP2, RPS6, DUT, CDC7, GMPS, CDC16, PTPN3, HMGA1, CHAF1A, GRB10, ABCF1, RANBP2, ELAVL1, USP20, RELB, MAP4, SNX1, EEF2, IQGAP1, DNMT1, RPS27, ICAM1, CEP131, RPS11, NFATC3, LMNA, SPAG9, NIFK, RPLP0, PTPN11, PPM1G, CABLES2, RPA2, NUP153, MAP3K11, GAB1, KIF1C, SKA2, CDK5RAP2, EPB41L2, RPS3, FAS, RAN, JUN, PTDSS1, PRKAA2, ARHGEF2, FLNC, AKT1S1, DBF4, GTF2B, CIC, TCF7L2, ADD1, SPAST, CLK3, NCKAP5L, SOX2, NCOR2, IGF2R, DSP, MCM3, AKAP11, DUSP16, HSPB1, ELK4, FOXM1, RAD21, PPP2R5D, CKAP5, KRT2, STMN1, TOPBP1, PDCD4, AKT3, CD44, CYLD, RET, MCM4, GJA1, CDCA3, CHMP2A, PRC1, SERBP1, BCL9, SNTB1, MAPK6, MARK3, ANKS1A, LYAR, MAP4K3, CARHSP1, PAK4, PRKD1, STIM1, NFKB2, BUB1B, ANAPC1, PATL1, SNX17, HDAC5, BAD, PACS1, SRC, ABI1, CCNT1, CHD1, DCAF8, SPAG5, RSRC2, MAP4K5, STAT1, SORBS3, SRRM2, CRTC2, NCK1, RPLP2, WEE1, GATAD2B, MDC1, UBE2T, LRCH3, MELK, ERC1, PPP1R12A, SETD2, NCOR1, TAF7, LIG1, BAIAP2, E2F8, CDC25A, NEFL, SNTA1, TRIM28, NEK1, CDK7, ATF2, CAMK2B, DEK, RBL2, PITPNM1, MAP3K1, TGS1, DNAJB6, MME, CHMP5, PFKFB3, RAD51AP1, OCLN, PALLD, TMPO, CTNND1, SSRP1, CTR9, DYNC1LI1, RICTOR, CAMSAP2, CTTN, EIF4G1, RSF1, VIM, BABAM1, MAP2, CLDN12, PKN2, MAPK13, ACIN1, EZH2, ATM, CCNL2, TMEM115, SND1, EIF2AK1, TRPM7, HMGA2, EIF2B5, CLIP1, ATP1A1, AMFR, GTF2I, MAF1, TSC2, MYO18A, CABLES1, PSMC1, TACC2, ATF7, SH3GLB1, DUSP9, CDK13, EIF4B, EML3, TAOK1, U2AF2, PPIG, PTPN18, NCOA2, CLSPN, MYH10, DNM1, TPM1, PDHA1, IQGAP2, PTPN6, MAP2K1, UNG, ATXN10, NPM1, NUCKS1, NUCLEOLIN, PCM1, ERBB2, EIF3B, HDAC1, ZMYM2, OSBPL11, SAMHD1, PBK, DDA1, HSPB8, LDHA, RPS6KA4, NES, SLC9A1, NDC80, TOP2A, NDRG1, EEF1B2, KIF4A, TJP1, MAPK1, AKAP12, SUDS3, RRAS2, VAMP2, BIRC6, APC, PDAP1, RPS6KA3, GOLPH3, BRD4, WASL, FLNA, MCM2, POLD3, DBN1, NUDC, RBM27, LEMD2, FOXO4, CAD, RRP15, PTPN12, HNRNPA2B1, TP53BP1, PELP1, TJP2, ISCU, CTNNAL1, MTUS1, TFRC, CCNK, ARAF, PLCB3, NCBP1, ITGA4, PRKCA, TBC1D1, ABLIM1, XRCC6, SQSTM1, NUMA1, SF1, E4F1, BRAF, API5, SSB, PSMA3, CBX3, UBTF, CFL1, CCNE2, SUPT16H, PBRM1, TAGLN2, TICRR, PIK3R1, ANKRD17, MOB1B, NVL, HTT, SGK3, PRDX6, RBL1, PA2G4, GAK, SLC12A2, NBN, PTTG1IP, CDC5L, SRRM1, DPYSL2, CLASP1, ING5, EPS15, SF3B1, INPPL1, HNRNPA1, MARCKSL1, PAG1, BCR, TPPP, MAPT, MKI67, SNAI1, BORA, EIF2S2, CDK11B, PRKCQ, IRS2, STAT3, NCAPG, BAG3, KPNA2, FBXO4, NCK2, NUP107, DPYSL3, NSFL1C, IWS1, EPHA2, ANP32B, EML4, PRKCD, RAF1, POLA1, CDC23, CDC25B, MYBL2, MORC2, GAB2, CEP135, CETN2, HSP90AA1, ZFHX3, ARID4B, PPM1J, PARD6B, PSMD1, CREB3L2, IFNGR1, KRT19, AMBRA1, SOS1, AKIRIN2, HDAC7, EPHB4, FOXO3, JUNB, STK39, ETV6, EPB41L1, MEF2D, NUSAP1, LZTS2, FCHSD2, PTPN14
Column: EMMM-15-e17367-s013.xlsx-KSEA_D2113N_vs_WT_2-Unnamed_1
Caption: enrichment on HEK‐293A cells that were stably transduced with ROS1WT, ROS1D2113N and SLC34A2‐ROS1. Dataset **EV2**  Dataset EV2  Click here for additional data file

Genes (175): MAP2K4, MTOR, LYN, CILK1, PRKCI, PRKAA1, AKT2, CLK2, PIM1, HIPK2, CSNK2A1, DYRK2, CSNK2A2, PRKACG, DAPK3, PRKCA, ROCK2, EPHB1, CDK7, DMPK, MAPK9, MAPK14, MAPK13, CAMK2A, CDK3, LCK, CDK6, PRKCQ, AKT3, CSNK1G1, PTK6, PDK4, MAPK6, MAPK11, TRPM6, MAPK12, ROCK1, PRKACB, CHUK, CAMK2B, PDK1, TTK, EPHB2, AURKC, FER, MAK, ERBB2, TEC, PRKCB, AURKB, FGFR1, MAPK15, JAK2, MAPK1, CDK16, ATM, RPS6KA2, PRKCE, MAP2K7, BTK, PRKAA2, PAK6, FYN, CAMK2G, EIF2AK2, MAP4K3, GRK2, CDK14, MAP3K8, NTRK1, MARK2, NEK2, PLK4, RET, LRRK2, CSNK2B, CAMK4, ILK, MAP2K1, WNK1, MAP2K2, MAPKAPK2, CSNK1A1, GRK6, PAK5, CDK1, MARK1, ARAF, RPS6KB1, MET, MAPK7, ALK, NEK1, PDGFRB, EPHB4, PKM, PRKDC, PDK2, PLK3, ATR, MAPKAPK5, CDK4, MAPK8, PIM2, DAPK1, NLK, STK3, CHEK1, CDK5, MOK, PRKACA, RPS6KA3, RPS6KB2, MAP2K3, MAPKAPK3, MYLK, EGFR, PAK2, CAMK1, NUAK1, WNK2, TRPM7, GSK3B, PKD1, FLT1, CLK3, CDK9, TGFBR2, TNIK, AURKA, MAPK10, CDK2, KIT, PAK1, UHMK1, SRC, STK4, TYK2, INSR, DYRK1A, EPHA8, PRKCD, IKBKB, PRKCZ, EPHA2, PRKCH, PBK, PRKCG, STK11, SGK1, ABL1, CLK1, RAF1, WEE1, MAP3K7, GSK3A, PRKG1, PLK1, PAK3, CSNK1D, ERBB3, VRK1, PRKD1, PDPK1, OXSR1, PAK4, MAPK3, MAP3K12, CDC7, AKT1, MAP2K6, BUB1, PDK3, CAMK2D, RPS6KA1
Column: EMMM-15-e17367-s013.xlsx-KSEA_SLC-ROS1_vs_WT-Unnamed_0; EMMM-15-e17367-s013.xlsx-KSEA_SLC_vs_WT_2-Kinase_Substrate_Links
Caption: enrichment on HEK‐293A cells that were stably transduced with ROS1WT, ROS1D2113N and SLC34A2‐ROS1. Dataset **EV2**  Dataset EV2  Click here for additional data file

Genes (415): CAV1, PFKFB2, PALLD, PTPN18, TJP1, EIF4B, DIDO1, NUCKS1, CHD4, POLD3, EIF2S2, TCOF1, PRKCE, MAF1, EZH2, SNAI1, DTL, NCBP1, GRK6, SLC12A2, KRT19, CDK5RAP2, PRKAA2, EPB41L2, PRKCI, RANBP2, HNRNPD, WEE1, MICALL1, SMC3, NIFK, PRKAA1, DNAJB6, CLDN12, GMPS, EEF2, ATM, PMAIP1, NSFL1C, MOB1B, NF1, LARP1, ACIN1, IQGAP1, BCR, HMGA2, HDAC1, PTPN3, CDCA3, METTL1, FOXM1, MYH10, SNTA1, HSP90AB1, STK39, DPYSL2, MORC2, TRPM7, SUPT16H, PAG1, CCNB2, CABLES2, CLIP1, PTPN11, SH3GLB1, GJA1, PYGO2, RPS27, UBTF, EIF4EBP1, CEP72, IGF2R, EXO1, TOP2A, ING5, GATAD2B, OCLN, JUND, TP53BP1, HNRNPK, PAK2, NES, CDC7, CALD1, ARHGEF2, PTK2, STAT3, RBL1, RAP1GAP, CDK2, CTNND1, DPYSL3, STAT1, ZFHX3, BORA, NFATC3, DUT, SPTBN1, RIPK2, BCL10, GOLPH3, ANP32B, PRKD1, SNRNP70, SOX2, PDHA1, GTF2B, SRRM1, ABI1, RICTOR, CEP135, SSB, PARD3, BIRC6, TAGLN2, AKT1S1, SERBP1, NBN, NCK2, OSBPL11, HSP90AA1, SF1, CASP7, PFKFB3, NCK1, CIC, HDAC5, GRB10, INPPL1, PATL1, NCOR1, IFNGR1, ARAF, RAF1, ABCF1, API5, PKN2, CTTN, NCKAP5L, CAMK2B, AKT3, BCL9, TICRR, AKAP12, BRD4, TRPC6, RAD51AP1, PRKCA, MAP4K3, EEF2K, EPHB4, EPS15, SGK3, PPP2R5D, IRS2, CDC23, ZFP36, PELP1, RPLP2, BABAM1, SLC9A1, TACC3, ITGA4, BAZ1B, PPIG, CDK9, ATF2, RPTOR, PAK4, DDX3X, VIM, CHMP5, MARCKS, HTT, MCM3, LIG1, BCLAF1, PCM1, HNRNPA1, DMD, PSMC1, ERCC6L, NPM1, NCOA2, MEF2D, NCAPG, CCNO, CETN2, ANKS1A, GAB2, SSRP1, MYL12B, DCAF8, EIF4G1, NEK1, EIF2AK1, MAPK6, MAPK13, E2F8, FCHSD2, TPX2, SKA2, SRRM2, NUMA1, FOXO3, PARD6B, STIM1, AKIRIN2, PSMA5, SPAG9, TPPP, DEK, CCNK, ETV6, PRKCD, HSPB1, PRC1, TSC2, LEO1, RBL2, NEFL, BAIAP2, CAMSAP2, HMGA1, PTPN12, CAD, PXN, ELK4, PRDX6, DBN1, SRC, PPM1G, CKAP5, PSMD1, EGFR, ZFP36L1, SQSTM1, APC, NF2, KIF23, LDHA, DNMT1, PTTG1IP, NUP107, CDK12, PITPNM1, TOPBP1, CAMK2D, ITPR3, MARCKSL1, CTR9, AMFR, FLNA, EIF4ENIF1, FBXO4, CLK3, MYBL2, ARHGEF6, STX1A, PPP1R12A, DNM1, CTNNAL1, USP20, RPS6KA3, CDC16, ERBB2, SORBS1, PBK, AKAP11, MAPT, ADD1, MAP2, PSMA3, CLSPN, IQGAP2, MARK3, RET, SON, GTF2I, CABLES1, GAB1, ACLY, ISCU, RPS3, XRCC6, PSEN1, MAP2K1, HDAC7, NUSAP1, RB1, ATXN10, LMNA, MKI67, NR3C1, DDA1, MAP3K1, INCENP, AMBRA1, KPNA2, CDKN1A, CARHSP1, PRKDC, NCOR2, MAP1B, SLK, SCRIB, PEA15, PIK3R1, RAN, FLNC, TCF7L2, WASL, CCNE2, ELAVL1, PTPN6, ANKRD17, TPR, EDC3, RRP15, TMPO, MCM4, SPAG5, LRCH3, ICAM1, NUFIP2, NUP98, ERRFI1, HSF1, KRT8, MAPK1, EML3, PIK3C2A, PLCB3, HNRNPA2B1, RPS6KA4, ERC1, ZMYM2, BAD, TRA2B, CBX3, LRBA, POLA1, PRKCQ, PBRM1, JDP2, SOS1, MME, NUCLEOLIN, MDC1, MAP3K11, BUB1B, RSRC2, TGS1, PDCD4, DAP, KIF4A, PML, UNG, ARHGEF7, ROCK2, PDAP1, NDRG1, SNX17, CDK11B, CREB3L2, CTTNBP2NL, RPL8, RAD21, E4F1, STMN1, DUSP9, CDK7, NDC80, RPA2, CYLD, CDC25A, MCM2, FOXO4, CLASP1, CD44, SNTB1, HSPB8, RBM27, RBM3, EIF2B5, RPS11, EPHA2, IWS1, CDC25B, MTOR, ANAPC1, VAMP2, RRAS2, CDC20, SAMHD1, NFKB2, JUNB, MELK, CCNL2, KIF1C, CRTC2, PRKAR1A, U2AF2, BRAF, NUDC, JUN, NUP153, RELB, CNOT12, CHAF1B, CEP131, DUSP16, SF3B1, FNIP1, RPS6
Column: EMMM-15-e17367-s013.xlsx-KSEA_SLC_vs_WT_2-Unnamed_1
Caption: enrichment on HEK‐293A cells that were stably transduced with ROS1WT, ROS1D2113N and SLC34A2‐ROS1. Dataset **EV2**  Dataset EV2  Click here for additional data file

Paper: PMC10565643
